Source: Rummagene, which extracts columns of genes from supplementary tables. Genes are given as human symbols even where the study used another organism, and not in the table's order.

Genes (224): COQ5, TMEM269, ZEB2, PSD3, INHBB, MORN1, POMGNT1, MOGAT2, SLC61A1, MAGI1, COL6A3, TSPAN1, SPNS1, STARD10, LAMA1, EIF2B4, CD19, GLTP, H2AZ1, ZNF318, TMEM69, SAC3D1, PCBD1, FEN1, CTTNBP2, BABAM2, KCTD10, DIRAS2, NPAS3, TESK2, TES, ABCC10, MTCL1, DIP2B, VAPA, CPED1, RER1, PAAF1, DGAT2, GDPD5, FAAH, SPPL3, AFG2A, NAPG, COX6A1, RASGEF1B, FYN, SOAT2, ITGB7, NAALADL1, MPV17, ANKRD13A, TCHP, CDH13, RAB12, KLHL27, FOXF2, CSAD, RPS3, SEC24B, NBAS, ARHGAP28, MSI1, FOXP2, KIN, ERMAP, RLF, PPM1G, RARG, RBKS, APCDD1, SPRY1, WSCD2, STT3B, MAST2, RIOK1, ZNF740, FOXQ1, TOE1, MYO1H, PTPRG, MVK, DAPP1, GIT2, RABEP2, P3R3URF, ADAMTS16, LURAP1, MAML3, PIEZO2, DLK2, SSR1, ASZ1, SNX17, KCNQ4, TAF3, COL6A6, LRRC41, LSM8, C2CD3, MET, GTF3C2, CRIM1, ACADS, FHIT, PCP4, PPP2R5B, QTMAN, SRSF9, FGF2, ZBTB14, PTPRM, PLA2G1B, UCP2, GALK2, LDLRAD4, PCSK6, ZNF691, KLHL35, EHD1, C12orf43, GPBP1L1, BLTP1, HS3ST5, DNAJB13, DDX1, RNF10, COPS2, NFATC2IP, UCP3, RAD54L, EPB41L3, DAGLA, GRK5, OASL, OSBPL10, UVRAG, MYCN, CTPS1, LAMTOR3, SECISBP2L, POP5, ZSWIM5, TRPV4, GPHA2, DYNLL1, MRPL33, PPP4R1, TJAP1, GPATCH2, UBE3B, FCHSD2, PDE2A, ATP2A1, TTLL11, SPRYD3, SLFNL1, ITIH2, FAM3C, HCN4, KCND2, NSUN4, SERPINH1, P2RY6, ZNF471, WNT2, DNAJB14, SCMH1, WNT11, SKI, CAGE1, TFEC, DMBX1, ATG16L2, NEO1, ATG2A, CLDN10, EGLN3, DLGAP1, TMEM258, COL6A5, MKNK1, FAM222A, FZD8, MMAB, CCNY, P3H1, RAB31, MYC, DIAPH3, SNX15, DNAJC5G, ANKS1B, SLC4A1AP, TSPAN12, ING3, ROBO1, CYP2S1, SPINK4, BAG1, SGPL1, CYRIA, PPT1, ARRB1, CFTR, ATP5F1C, NUDT6, WNT16, TRIM54, NFX1, CHMP5, P2RY2, ZNF513, FADS1, KNCN, CDC42BPG, CAP1, ARAP1, ZNF583, BATF2, GMDS, HNF1A, AXL, ST7
Column: DataSheet2.xlsx-Table_S11-Unnamed_4
Caption: Click here for additional data file

Genes (16): PPP2R5B, C12orf43, HNF1A, ATG2A, MVK, GPHA2, MTCL1, TRPV4, GLTP, ANKRD13A, FAM222A, EHD1, OASL, TCHP, GIT2, MMAB
Column: DataSheet2.xlsx-Table_S15-Unnamed_4
Caption: Click here for additional data file

Paper: PMC8987279
